Paper: PMC7031140
Source: Rummagene, which extracts columns of genes from supplementary tables. Genes are given as human symbols even where the study used another organism, and not in the table's order.

Column: mmc1.docx-0-Primers
Caption: Multimedia component 1
Genes (24): ABCG1, CCL1, CCL2, CCR2, CD36, CX3CR1, CXCL2, CXCR1, CXCR4, CYP7A1, FABP1, FAS, GAPDH, HMGCR, ICAM1, IL18, PDK4, PTGS2, RHBDF2, SCD, SLC27A1, TNFRSF1A, TNFRSF1B, UCP2
